Paper: PMC7450550 (part 4 of 4)
Gene lists read by software from the paper's tables and supplementary files (Rummagene). Names were converted to human gene symbols, whatever the organism studied; row order is not kept.

Column: 12920_2020_736_MOESM3_ESM.xlsx-LUSC-gene
Caption: The average ΔPCC and class label of each gene are available in Additional file **3**  Additional file 3 Average ΔPCC and class label of each gene in 7 types of cancer
Genes (1419): A2M, AASDH, ABCA4, ABCA6, ABCA9, ABCB4, ABCC9, ABCE1, ABCF3, ABI3, ACAD11, ACAP1, ACE2, ACKR1, ACOX2, ACTA2, ACTL6A, ACVRL1, ADA2, ADAM11, ADAMDEC1, ADAMTS12, ADAMTS15, ADAMTS2, ADCY5, ADGRA2, ADGRE1, ADGRF4, ADGRF5, ADGRG5, ADGRL4, ADORA3, ADRA2A, ADRB1, AEBP1, AGAP2, AGT, AIF1, AKAP3, AKNA, AKR1B10, AKR1C1, AKR1C2, AKR1C3, AKT2, ALDH1A2, ALDH3A1, ALG3, ALKBH1, ALOX5, ALOX5AP, AMN, ANAPC11, ANGPTL1, ANGPTL2, ANKK1, ANKRD44, ANKS3, ANTXR1, ANXA6, AOC3, AP2M1, AP3B2, APBB1IP, APOC1, APOE, APOL3, APOL6, AQP1, AQP9, ARC, ARF5, ARHGAP11A, ARHGAP11B, ARHGAP15, ARHGAP25, ARHGAP30, ARHGAP42, ARHGAP45, ARHGAP9, ARHGDIB, ARHGEF15, ARHGEF33, ARHGEF5, ARHGEF6, ARSL, ASF1B, ASH2L, ASPM, ASPN, ATAD5, ATP10A, ATP11B, ATP13A4, ATP2A3, ATP5F1D, ATP6V1F, AURKAIP1, AURKB, AZGP1, B2M, B3GAT1, B3GNT3, BAG4, BCHE, BCL2L14, BCL6B, BDKRB1, BDKRB2, BEGAIN, BEST4, BGN, BHLHE41, BICC1, BIN2, BLM, BMPER, BMPR1B, BNC2, BRD10, BRF2, BRIX1, BTK, BTLA, BTN3A1, BTN3A2, BTN3A3, BUB1, BUB1B, C10orf105, C11orf21, C16orf54, C19orf38, C19orf47, C1QA, C1QB, C1QC, C1QL1, C1QTNF7, C1orf162, C1orf54, C2, C20orf202, C22orf23, C2CD4C, C2orf72, C3AR1, C4orf36, C5AR1, C5orf22, C6orf141, C6orf163, C7, C8orf48, C9orf152, CA9, CACNA1A, CACNA1D, CALB2, CALD1, CAMK2B, CASKIN1, CASS4, CATSPERG, CCDC13, CCDC152, CCDC69, CCDC97, CCL13, CCL14, CCL18, CCL19, CCL20, CCL3, CCL4, CCL4L2, CCL5, CCN1, CCN2, CCNB2, CCR1, CCR2, CCR5, CCR6, CCR7, CCRL2, CCT5, CCT6A, CD14, CD163, CD177, CD180, CD1A, CD1C, CD2, CD207, CD209, CD22, CD226, CD244, CD247, CD248, CD27, CD28, CD300A, CD300C, CD300LF, CD33, CD34, CD37, CD3D, CD3E, CD3G, CD4, CD48, CD5, CD52, CD53, CD6, CD69, CD7, CD70, CD72, CD74, CD79A, CD79B, CD80, CD84, CD86, CD8A, CD93, CD96, CDC123, CDC45, CDCA3, CDCA5, CDCA8, CDH11, CDH5, CDK1, CDK10, CDK11B, CDKL1, CDKL3, CDKN2A, CDKN2B, CDO1, CDT1, CDYL2, CEACAM21, CELF2, CENPF, CEP295, CES3, CFAP157, CFAP300, CFP, CHAF1A, CHCHD2, CHDH, CHI3L2, CHIT1, CHRNA3, CHST13, CHTF18, CIAPIN1, CIITA, CIMAP1C, CKAP2L, CKMT1A, CLCA2, CLDN10, CLDN3, CLEC10A, CLEC11A, CLEC12A, CLEC14A, CLEC3B, CLEC4A, CLEC4E, CLGN, CLSTN2, CMKLR1, CMKLR2, CNN1, CNOT7, CNRIP1, CNTN1, CNTN3, CNTN4, CNTNAP2, COL10A1, COL11A1, COL12A1, COL15A1, COL1A1, COL1A2, COL3A1, COL5A1, COL5A2, COL5A3, COL6A1, COL6A2, COL6A3, COL7A1, COL8A1, COL8A2, COL9A3, COLEC11, COLEC12, COMP, COPB1, CORIN, CORO1A, CPA3, CPA4, CPNE5, CPSF3, CPSF4, CPTP, CPZ, CR1, CRACR2A, CRISPLD2, CRTAM, CSDC2, CSF1R, CSF2RA, CSF2RB, CST6, CST7, CTAGE1, CTBP1, CTLA4, CTSK, CTSS, CTTN, CTTNBP2, CUL4A, CXCL10, CXCL11, CXCL6, CXCL9, CXCR3, CXCR5, CXCR6, CYBB, CYP19A1, CYP27C1, CYP2E1, CYP3A5, CYP4F3, CYSLTR1, CYSLTR2, CYTH4, CYTIP, DAAM2, DACH1, DACT1, DACT2, DACT3, DCANP1, DCHS1, DCLK3, DCN, DCST2, DCUN1D1, DDHD2, DDIT4L, DDR2, DDT, DDTL, DDX56, DDX60, DEGS2, DENND10, DERL3, DHRS2, DHRS4, DHRS4L2, DIPK2B, DIRAS3, DKK1, DKK2, DLC1, DLL4, DMBT1, DNAH11, DNAJC19, DNAJC21, DOC2A, DOC2B, DOCK10, DOCK2, DOCK8, DOK2, DOK3, DOK7, DPEP2, DPF3, DPT, DRD4, DRP2, DSC3, DSG3, DTL, DTX3L, DUOXA2, DVL3, DYNLT5, ECE2, ECM2, ECSCR, EDNRA, EDNRB, EEF1A2, EFHC2, EID2, EIF2B5, EIF3C, EIF4A1, EIF4G1, EIF5AL1, EMCN, EME1, EMG1, EMILIN1, EMILIN3, ENG, ENOX1, ENPP2, ENTPD1, ENTPD2, ENTREP1, EPHA3, EPN3, ERC2, ERLIN2, ESAM, ESPL1, ESYT3, ETS1, EVI2A, EVI2B, EXO1, EXOC5, EXOSC3, EXTL1, EYA4, F13A1, FADD, FAIM2, FAM107A, FAM162B, FAM167A, FAM180A, FAM181B, FAM186B, FAM3B, FAM47E, FAM78A, FAM78B, FAM90A1, FANCD2, FANCG, FANCI, FAP, FASTKD4, FBLN2, FBLN5, FBN1, FBXO24, FBXO45, FCER1G, FCGR1A, FCGR2A, FCGR2B, FCGR2C, FCGR3A, FCMR, FCRL5, FCRLA, FEN1, FERMT3, FGD2, FGD5, FGFBP2, FGL2, FGR, FHAD1, FHL5, FILIP1L, FKBP11, FLI1, FLRT3, FLT4, FMNL1, FMOD, FN1, FNDC1, FOLR2, FOXP3, FPR1, FPR3, FSTL4, FUT6, FXR1, FZD9, G6PD, GAB3, GADD45GIP1, GAL, GALNT5, GAPDH, GAPT, GARIN5A, GAS7, GASK1B, GBP1, GBP2, GBP4, GCNT3, GFPT2, GFRA3, GFUS, GGT5, GGT6, GIGYF1, GIMAP1, GIMAP2, GIMAP4, GIMAP5, GIMAP6, GIMAP7, GIMAP8, GINS2, GIPC2, GIPR, GJA3, GJA4, GJB2, GJB3, GJB5, GJB6, GLRB, GLT8D2, GLUD1, GLUD2, GMFG, GNG2, GNGT2, GNL2, GNLY, GOLPH3, GPAT2, GPC6, GPIHBP1, GPR132, GPR171, GPR18, GPR183, GPR34, GPR4, GPR65, GPR84, GPRIN2, GPRIN3, GPSM3, GPX2, GRAMD1B, GRAP, GRAP2, GREM1, GRIN3A, GRM2, GRWD1, GSTM2, GSTM3, GSTM4, GTF2IRD2, GTF2IRD2B, GYPC, GZMA, GZMB, GZMH, GZMK, H2AC18, H2AC25, H2AC6, H2BC12, H2BC21, H2BC5, H4C8, HAAO, HAPLN4, HAVCR2, HBB, HCST, HECW1, HEPH, HESX1, HFE, HIC1, HIF3A, HIGD1B, HK3, HLA-A, HLA-B, HLA-C, HLA-DMA, HLA-DMB, HLA-DOA, HLA-DPA1, HLA-DPB1, HLA-DQA1, HLA-DQB1, HLA-DRA, HLA-DRB1, HLA-DRB5, HLA-E, HLA-F, HMGA1, HNF4G, HNRNPA1, HNRNPA1L2, HNRNPA3, HNRNPUL1, HOXB5, HOXB6, HPCA, HPCAL4, HS3ST2, HSD11B1, HSF1, HSH2D, HSPB2, HSPB7, HSPD1, HSPE1, HTR1D, HTR7, HTRA3, HUNK, ICAM3, ICOS, IFFO1, IFI30, IFI44, IFI44L, IFIT2, IFIT3, IFT74, IGSF11, IGSF6, IKZF1, IL10RA, IL12RB1, IL16, IL17RB, IL18BP, IL18RAP, IL21R, IL22RA1, IL2RA, IL2RB, IL2RG, IL33R, IL3RA, IL4I1, INHBA, INMT, INPP5D, INTS11, IRAG1, IRF1, IRF4, IRF8, ISLR, ISLR2, ISM1, ITGA1, ITGA11, ITGAL, ITGAM, ITGAX, ITGB2, ITGB7, ITGBL1, ITK, JAKMIP1, JAKMIP2, JAKMIP3, JAM2, JAML, JCHAIN, JPH4, KCNE1, KCNH3, KCNIP2, KCNJ8, KCNK17, KCNN2, KCNT2, KIAA1755, KIF11, KIF14, KIF15, KIF18B, KIF20B, KIF23, KIF2C, KIF4A, KL, KLC1, KLHDC8A, KLHL6, KLK10, KLRB1, KLRD1, KLRK1, KMO, KNDC1, KRIT1, KRT16, KRT5, KRT6A, KRT6B, KRT6C, LAG3, LAIR1, LAMA4, LAP3, LAPTM5, LAT2, LAX1, LCK, LCP2, LDB2, LEPROTL1, LGR5, LGR6, LILRA2, LILRA5, LILRA6, LILRB1, LILRB2, LILRB3, LILRB4, LILRB5, LMOD1, LONRF3, LOXL2, LPXN, LRAT, LRRC15, LRRC25, LRRC32, LSM1, LSM14A, LST1, LTA, LTB4R, LTB4R2, LTO1, LUM, LY6D, LY86, LY9, LYPLA2, LYVE1, LYZ, MAEA, MAP1LC3B, MAP1LC3B2, MAP4K1, MAPK8IP2, MARK3, MASP1, MAT1A, MCHR1, MCM10, ME1, MED29, MEF2C, MEI1, METTL27, MFAP4, MFN1, MFNG, MFRP, MFSD2B, MICAL2, MICALL1, MKX, MLC1, MMP10, MMP16, MMP2, MNDA, MPEG1, MRC1, MRE11, MRGPRF, MRPL12, MRPL2, MRPL32, MRPL36, MRPL47, MRPS17, MRPS26, MS4A2, MS4A4A, MS4A6A, MS4A7, MSH2, MSH6, MSLN, MSMP, MSR1, MSX2, MT1M, MUC15, MXRA8, MYCT1, MYL9, MYO1F, MYO1G, MYOM3, NAA15, NAA30, NACA, NCAM2, NCAPH, NCBP2, NCF1, NCF4, NCKAP1L, NDUFB7, NDUFS6, NDUFS7, NEFH, NEK2, NEXMIF, NEXN, NFAM1, NFATC2, NFE2, NFX1, NICOL1, NID2, NIPBL, NKAIN1, NKG7, NLRC3, NLRC4, NLRP2, NLRP3, NME1, NMNAT2, NNMT, NOC2L, NOL10, NOS2, NPAS1, NPHP3, NPR1, NQO1, NRG1, NRK, NRTN, NSUN2, NTF3, NUDT10, NUDT5, NUF2, NUSAP1, ODAD1, OGDHL, OIP5, OLFML1, OLFML2B, OLFML3, OR2A7, OSCAR, OSGIN1, OTOA, OXER1, P2RX1, P2RX6, P2RY10, P2RY13, P2RY8, PABPC1, PABPC3, PABPC5, PAF1, PAICS, PAIP1, PALM2AKAP2, PALM3, PARL, PARP14, PARP9, PARVG, PCDH12, PCDHGA2, PCDHGA7, PCDHGB1, PCDHGB2, PCDHGC5, PCID2, PCOLCE, PCP4L1, PDCD1, PDE6B, PDGFRB, PDZRN3, PEAK3, PECAM1, PERM1, PEX1, PGAM1, PGAM4, PGM5, PGR, PHB1, PHB2, PIK3CA, PIK3CG, PIK3R5, PIK3R6, PILRA, PILRB, PIM2, PIMREG, PKP1, PLA2G2D, PLA2G5, PLA2G7, PLAA, PLAU, PLCB2, PLCL2, PLD4, PLEK, PLEKHN1, PLEKHO2, PLN, PLPBP, PLVAP, PLXNC1, PMFBP1, PMP22, PNMA6A, PODN, POLN, POLR1C, POLR2B, POLR2C, POLR2H, POLR2I, POLR3K, POMC, POP4, POSTN, POTEE, POU3F1, POU5F1, PPARGC1A, PPAT, PPFIA1, PPIA, PPM1E, PPP1R16B, PPP1R1B, PPP1R1C, PPP1R2, PPP1R2B, PPP1R9A, PRAM1, PRAME, PRELP, PREX1, PRF1, PRIMA1, PRKCB, PRLR, PROM1, PSMA1, PSMA2, PSMB10, PSMB8, PSMB9, PSMD2, PSMG2, PTCD1, PTEN, PTGDS, PTGER2, PTGFR, PTGIR, PTGR1, PTPN2, PTPN22, PTPN7, PTPRC, PTPRCAP, PTPRR, PTPRZ1, PTX3, PUF60, PUSL1, PYHIN1, RAB17, RAB40AL, RACK1, RAD1, RAD51, RAD51AP1, RANBP1, RARRES2, RASAL3, RASGRF2, RASGRP2, RASGRP3, RASGRP4, RASSF2, RASSF4, RBM42, RCSD1, RDH16, RELN, REM2, RFC4, RFTN1, RGN, RGP1, RGPD3, RGPD4, RGS1, RGS18, RGS20, RGS9, RGS9BP, RHEX, RHOH, RHOJ, RHOT2, RIC1, RIMOC1, RIT1, RMI1, RNASE6, RNASEH2A, RNF112, RNF150, RNF168, RNF182, RNF212, ROBO4, RPL13A, RPL14, RPL15, RPL6, RPLP0, RPS11, RPS14, RPS15, RPSA, RPSA2, RSAD2, RSPH4A, RSPO3, RTL8A, RTL8C, RUMY1, RUMY2, RUMY4, RUNDC3A, RUNDC3B, RUVBL2, S100P, S1PR1, S1PR4, SACK1F, SAMD13, SAMD4B, SAMD9L, SAMSN1, SARAF, SASH3, SAXO2, SCARF1, SCML4, SCN3A, SCNM1, SCUBE3, SDHAF1, SEC14L5, SEC31B, SELE, SELENOO, SELPLG, SEMA3D, SENP2, SENP5, SERP2, SERPING1, SF3A3, SFRP2, SFRP4, SFTPA1, SFTPA2, SFTPB, SFTPD, SGCD, SGIP1, SGO1, SGSH, SH2B3, SH2D1A, SH2D3C, SH2D5, SHARPIN, SHC3, SHISAL2A, SIGLEC1, SIGLEC10, SIGLEC12, SIGLEC5, SIGLEC7, SIGLEC9, SIRPA, SIRPB1, SIRPB2, SIRPG, SIT1, SLA, SLA2, SLAIN1, SLAMF1, SLAMF6, SLAMF7, SLAMF8, SLC14A1, SLC15A3, SLC16A12, SLC16A7, SLC1A7, SLC22A3, SLC26A11, SLC34A2, SLC35B1, SLC39A8, SLC46A2, SLC4A4, SLC6A12, SLC7A11, SLC7A7, SLC9A2, SLCO2B1, SLCO4C1, SLFN12L, SMAP2, SMOC1, SMU1, SNED1, SNF8, SNRNP25, SNRPB, SNW1, SNX20, SOD3, SOX17, SOX21, SOX8, SP100, SP110, SP140, SPAG5, SPARC, SPATA6, SPDYE1, SPI1, SPN, SPOCK2, SPON1, SPRR1B, SPRR2A, SPSB3, SRGN, SRXN1, SSC5D, SSPN, STAB1, STAC, STARD13, STARD8, STAT1, STIL, STK31, STK32B, STOML2, STRC, STX19, SULF1, SUPT5H, SUV39H2, SV2B, SYDE2, SYNE1, SYPL2, TAF1C, TAGAP, TAGLN, TALDO1, TAP1, TAS2R14, TASL, TBC1D10C, TBCB, TBCCD1, TBX21, TBXAS1, TCEAL3, TCEAL5, TCEAL6, TCF21, TCP10L, TEK, TELO2, TENT5C, TF, TFDP1, TFEC, TFF3, TFPI2, TG, THBS2, THBS4, THSD7A, THY1, TIE1, TIGIT, TIMELESS, TIMP2, TIPE2, TLE6, TLR10, TLR4, TLR7, TLR8, TLR9, TM4SF18, TM6SF2, TMEM119, TMEM176A, TMEM176B, TMEM200C, TMEM204, TMEM273, TMEM40, TNFAIP6, TNFRSF1B, TNFRSF9, TNFSF13B, TNFSF14, TNFSF8, TNN, TNNT2, TNS3, TNXB, TOMM5, TP63, TPI1, TPSAB1, TPSB2, TRA2B, TRABD, TRAF3IP3, TREM2, TRIM16, TRIM17, TRIM22, TRIM29, TRIM9, TRIR, TROAP, TRPA1, TRPV2, TSLP, TSPAN4, TTBK1, TTLL13, TTYH1, TUBB2B, TUBB8, TUBGCP3, TUBGCP6, TXK, TXNRD1, TYROBP, TYRP1, UBA2, UBA7, UBASH3A, UBE2L6, UBE2M, UBE2QL1, UBE2T, UBXN10, UBXN7, UCN2, UGT1A6, UGT8, UHRF1, UNC5C, UQCRFS1, USH1G, USHBP1, USP44, UTP11, VAMP5, VCAN, VEPH1, VGLL3, VIM, VPS72, VSIG4, VWCE, VWF, WAC, WAS, WDFY4, WDR53, WDR70, WDR90, WFIKKN1, WIPF1, WNK4, WNT2, WSCD1, XAF1, XCL1, XK, XKR9, XPO7, YME1L1, YPEL4, ZAP70, ZBP1, ZBTB35, ZC3H12D, ZCCHC24, ZDHHC15, ZEB2, ZFP14, ZFP28, ZFP37, ZFP82, ZG16B, ZNF100, ZNF180, ZNF181, ZNF222, ZNF224, ZNF225, ZNF226, ZNF227, ZNF230, ZNF235, ZNF239, ZNF24, ZNF264, ZNF28, ZNF302, ZNF304, ZNF311, ZNF324, ZNF324B, ZNF345, ZNF367, ZNF397, ZNF416, ZNF417, ZNF45, ZNF461, ZNF468, ZNF470, ZNF474, ZNF521, ZNF527, ZNF529, ZNF530, ZNF543, ZNF548, ZNF566, ZNF567, ZNF569, ZNF570, ZNF571, ZNF577, ZNF585A, ZNF585B, ZNF597, ZNF639, ZNF649, ZNF667, ZNF675, ZNF683, ZNF708, ZNF71, ZNF717, ZNF776, ZNF831, ZNF844, ZNF91, ZWINT, ZYG11A

Column: 12920_2020_Article_736.nxml--BRCA
Caption: and gene pairs, we focused on a subnetwork of genes with a ΔPCC. Table **1**  Top 10 genes with a high average ΔPCC in a group-specific network for seven cancer typesNSUN2CCT5FBXO45GPR116SLC39A8FXR1INMTVEPH1CRTAMWDR53
Genes (9): CTTNBP2, FAM171A1, FOXC1, FREM1, HOXA7, IL33, JAM3, MAMDC2, MTERF3

Column: 12920_2020_Article_736.nxml--COAD
Genes (10): CDK5RAP1, CTNNBL1, DDX27, ESF1, GFRA2, MDFIC, RNPS1, SCNN1B, TRMT6, UBE2I

Column: 12920_2020_Article_736.nxml--HNSC
Genes (10): BARX2, COBL, CST6, CYP2J2, FADD, LTO1, PARL, PPFIA1, XPO7, ZNF135

Column: 12920_2020_Article_736.nxml--KIPAN
Genes (10): ARL15, EGLN3, HPCAL1, KCNQ1, KCTD1, OAZ2, SEMA5B, TFCP2L1, TMEM45B, TMEM91

Column: 12920_2020_Article_736.nxml--LIHC
Genes (10): AGXT2, CYP2B6, ECM1, F9, FBP1, GPAA1, HSD17B6, PAH, RNASE4, SLC19A3

Column: 12920_2020_Article_736.nxml--LUAD
Genes (10): ADAMTS8, AKR1C1, ATAD2, CHAF1B, CLDN18, CYP3A5, GIMAP6, MME, PECAM1, SFTPA1

Column: 12920_2020_Article_736.nxml--LUSC
Genes (10): ADGRF5, CCT5, CRTAM, FBXO45, FXR1, INMT, NSUN2, SLC39A8, VEPH1, WDR53
